Paper: PMC6533306 (part 2 of 2)
Gene lists read by software from the paper's tables and supplementary files (Rummagene). Names were converted to human gene symbols, whatever the organism studied; row order is not kept.

Column: 41598_2019_44076_MOESM16_ESM.xlsx-Sheet1-Unnamed_18
Caption: more prevalent in T2D versus non-diabetic donors based on Fisher’s exact test (Supplemental Table **16**)  Table S16
Genes (56): PIK3CG GABRA2 EEPD1 STX11 CPA4 TMEM236 ARFGAP3 SMPX UBQLN2 TM9SF3 EPC1 MT1G DKK3 CTNS TENT5C SH3PXD2B CBS BACH1 LIFR CD44 PRR20E MYOZ2 ZNF608 HDAC9 COL21A1 DPYS CCDC182 MESP2 PPP2R1B POTEJ MCF2L2 GLCCI1 ZC3H14 CDH18 SLC35E1 CNTNAP2 APOL4 EIF3L TTC29 ANO6 PHF3 EPB41 ETFBKMT MSRA MT1E SLC16A14 ARHGEF3 DAOA SLC16A7 CISH PELI2 UTP23 AKAP13 QSOX2 ARL6IP6 ANO5

Column: 41598_2019_44076_MOESM7_ESM.xlsx-Sheet1-Unnamed_21
Caption: We used FANTOM5 data to further classify the islet open chromatin peaks and found 6,4**7**  Table S7
Genes (1073): ATN1 LYRM1 PPFIBP1 TMEM87B TTI1 BMF GRB10 HEY2 SLC22A15 CFAP69 SPAG6 TRIM2 CNOT9 MYO10 C9orf152 VOPP1 CRIM1 SESTD1 BCL3 SMAD9 STARD13 ZCCHC14 MSI2 ILRUN PDE4B AACS KLF6 NUB1 TOM1L2 PDLIM1 GPR84 ALDH1A1 ERLN ASB7 DCAF5 MRPL58 SBK3 MPP1 FHIP2A ATG7 ALCAM ZNF429 PRDM14 PSAP TACC1 PLEKHA6 RFFL QSOX2 RAD51B TXNDC17 ATP2A3 AHNAK HES1 CHD3 APPL2 CTNND1 RAD54L2 PI4KB YPEL2 GMPR PCGF5 NUAK2 TUBA1A FBXO42 SRRM1 C4orf46 WASL ZNF608 CELF1 CLMN CAPN2 LMBRD2 NIPSNAP3A RUBCN ARL6IP5 FAT1 EIF2AK3 TEF RAB11FIP5 TMEM181 PTGFRN ANXA6 CDC42EP4 ENSA BFSP1 CASD1 SORBS2 CTNNBIP1 NPC1 TRIM69 PACS1 FNIP2 RFX1 FILIP1L FAM167A ENOX1 SEPTIN11 MAPRE3 RAB11A DIDO1 IRS1 PDXDC1 RUSC2 BCL2L14 C2CD4B USP42 TBC1D14 IQGAP1 PREX1 NFIL3 MAP3K14 SGSM1 SEMA5A CUX1 PROX1 BCKDHA LONRF2 CDC14A CCDC6 SPTBN1 RTN4 PSME4 NUFIP2 RAI1 CRACDL IRF2BP1 MTMR1 DOT1L ARHGAP24 TMEM109 SSBP2 ANXA4 EXOC2 H1-1 DAD1 RB1CC1 SPG11 SYT7 CFAP20 SLC12A8 KIF13B MCF2L2 OGDH PLXDC2 XPO7 ZMYND8 MLXIP IPMK SSH2 SPATS2 DUSP4 INTS3 DAAM1 DTNBP1 DCN OSER1 ADAMTSL1 AMN1 CCNT2 EFNA5 UBR3 PPIB NAF1 ADAM9 PPP1R37 ZBTB16 NR1D1 B2M ASAP1 ZMIZ1 TJP2 CACNA1D PMVK TNFSF13B DACH1 PSD4 SLC22A4 ANG CLDN1 CYTH1 PLEKHA5 PEX26 SGMS1 RFX2 NSMCE2 FXYD2 HIVEP3 PRKCI MIS18BP1 TNK2 CCDC198 GSG1 GPCPD1 LEPROTL1 RNLS PPP6R3 SLC15A4 IARS1 ECT2 LAPTM4A RPS27A ATP8B2 HOOK2 ZC2HC1A RANBP3 SCAP ARID1A SLC4A10 ST14 CSF1 GLS FBXO32 FOXP1 IFT74 MAPKAPK2 AZIN1 GMCL1 ADGRG1 OPTN HIF3A SQOR H4C2 SLCO3A1 CDIP1 PSMA3 RAB11FIP1 STAU1 GRAMD2B NDUFV2 DNAJC12 FKBP5 PTPN3 ZNF609 NCOR2 BDH1 ABCA1 PFDN1 TSC22D3 TNFRSF11A NFIC MARCHF6 WFS1 DUSP26 NSUN6 MTMR2 NFAT5 RAP1B TGFBR3 CDON HSP90AB1 IWS1 MAP4K3 ELF2 RAPGEF1 PTPRJ ZNRF1 SMURF1 PIGV REEP3 KCNK16 WWC1 FOXN2 MAST4 ZNF598 NEK7 MIDEAS DDIT4 TCP11L2 GTF2A1 VAMP4 ZNF462 CHD7 NR4A1 ST3GAL2 MAPK1 MTSS2 JUNB PTMS TMCC3 PARM1 B3GALT5 KIAA0040 MAP1LC3A FOXO1 CCDC97 NRCAM RSRP1 KIF5C GALNT8 CMTM8 SDCCAG8 ZFYVE28 ATP9B COG5 CHN1 TTC39B LRRFIP2 STX1A PPP2R5C MKLN1 NRG1 TNS3 NRP1 CLINT1 NPAS1 SLC35B1 TDP2 PLEKHF2 GORASP2 CFDP1 RCBTB2 MTG2 MSMO1 LDB1 ANKRD10 SLC16A12 KIAA0232 SERPIND1 C1GALT1 L3HYPDH PBX3 SLC2A2 SYNJ2 GFOD1 ABHD2 BCL6 IRAK2 PIK3AP1 CPA1 FAM117A MARVELD2 ELL SCOC ENO1 ST3GAL6 GPR19 CNST WEE1 EIF2D KSR1 PEBP1 BORCS5 ARHGEF3 MGA RICTOR WDFY1 MOB1B DPM1 RAB35 DUSP5 FERMT2 BTG2 RHEB SERPINB1 RPAP3 FAM47E ENOSF1 UBE2J1 PPP5C STOM ATF7IP ADD3 SH3GL1 IRS2 AASDH VEGFA TAF1B ZSWIM6 WSB2 RNF149 CDC42EP3 FAM20B ELAPOR1 CLCN4 TMEM217 SLC9D1 AHDC1 DUSP1 FAM193B USF3 TPM3 TSPAN2 GSDME GALNT3 MED14 CERKL NCALD ZNF25 BICDL1 HINT3 PPM1D TRIO MGST2 COL22A1 PICALM PEG10 TNRC6B ZFHX3 CACNA2D2 LRRC74A SYNE2 BLTP3A MACF1 STK40 PML SHQ1 HGD SIL1 KCNMA1 GLIS3 SNORC RORA PHC1 FGGY CD7 TOX LIMCH1 XPO1 TXNIP FAM161A ANXA1 PLEKHB2 RPS6KA3 SMPDL3A RBFOX2 FYCO1 CISH YES1 DTNA PTRH2 PLAGL1 PRKACA TMOD1 SLC4A7 MEF2D SMARCA2 ACTN1 LPIN1 POLA2 NCOA1 CDHR2 SLC38A11 DLG2 GCLC NDUFB9 TXNRD1 PHTF2 AP3B1 RNF34 KANK1 TTC33 PPID SCG2 IL1R1 MAML3 CDC26 PLEKHM2 PLA2G4C DUSP10 CCM2 CSGALNACT2 SORBS1 ZC4H2 MAGI1 FAM53B LETM2 RPS23 NCOA7 EPAS1 FZD3 PLEKHG6 EDARADD ETAA1 CFAP45 DUSP16 SESN2 INPP5F RGS1 ZNF568 ARHGAP35 SLC4A8 TMEM245 ATP2B4 LARGE1 COP1 ZNF76 TRMT1L KCNK1 PIK3C2A ATP1A1 CWC22 FOS SMPD3 PNOC TM4SF20 TBC1D2B LYSMD2 ASB1 SCG3 ARNT2 ATP6V1A PIWIL4 MBNL2 DOCK10 EPB41L1 FOXN3 VPS26A ZNF697 ZNF367 RALGDS MAP4K4 FEM1B MAT2A MICAL3 SMCO4 JADE2 DST DCP1A JARID2 ABLIM1 PIM2 TRIM33 LRRK2 EZR UBE2V1 JAML LRRC8D FLNB KAT6A PDE4D TUT7 PITPNB SNN KCNK17 SCARB2 TAPT1 MEX3C SCAMP5 ZNF22 AGO2 BCAR1 MINK1 MXI1 TBC1D1 NRIP1 TEX44 IL6R BACH2 TMEM131 IMPA2 HIPK2 GEM RIPOR2 NEDD4L PLCL2 DCBLD1 CSRNP1 HERC3 ETV6 CAMKK1 AGO3 PPP1R15B NIBAN2 MARCKS GHSR AP2S1 GDF11 FAM107B SCARB1 AKAP13 SIM1 CBLB ABL2 PSME1 EEA1 ELF1 CLTC TAGLN2 PTPN2 PACS2 SNX9 ZNF44 FBXL5 C2CD4A COL14A1 LMNA ATP6V1B2 ASF1A CLK4 CHGB COX4I2 CLCN3 VDAC1 BLTP1 NECAB2 CACNG4 GGA2 SAMD5 HSPA13 MTSS1 MED9 SRSF9 BCL11A HLCS NHSL1 NUFIP1 VAT1 RFC1 TRIM8 B3GNT2 TMEM219 RETREG1 ITGB5 QPCT BAG3 UNC5CL GATAD2A TEX2 GTF2B MYO1D GNG12 PHLDB2 PTPRK GRAMD4 SPRED2 CUEDC1 PCSK1 RGL1 SORL1 RUVBL1 FGD4 E2F5 ELOVL6 TRNP1 SCAF4 ZNF395 SPINT1 USP6NL RPS6KA5 AGFG2 MTCL2 PSAT1 TINF2 GNA12 NAV2 MAPK1IP1L ZNF831 MBNL3 MXRA7 MYT1 ADAMTS1 ID3 UNG FAM9C PARD3 ZCCHC2 CDCP1 RNF11 BCKDHB SREBF1 RIPK4 DNAJC6 METTL9 MTBP UBE2D3 INSM1 CLIP1 ERGIC1 TPD52 TICAM2 CRTC3 TM4SF18 MAFB CPEB3 ATG3 FBXW4 PAM MYOF B3GNT5 NCK2 VPS26C MMD ITPR2 CDC73 SRSF5 ANKRD13B EHD1 F11R PDK4 FBLN5 FNDC3B ARID5B MLLT1 NOCT EML4 GPR142 MAOA APOLD1 REV1 ZC3H4 KIF13A CD200 CAMK2N1 KDM6A C5orf47 SERTAD2 ERRFI1 SH3KBP1 MCFD2 ME1 RAC1 PXN TFEB TNIK HIVEP2 RNF213 ULK4 CREB1 PUM1 SLC28A3 CHD9 ASB4 ZNF250 PPP1R14C ETV3 STAT5B CTCF ST18 KIAA1217 PRSS48 ARSB ARHGAP12 SPATA2 ATXN1 ATP5MC2 BIRC3 CLASP2 DAPK1 ZBTB4 CDK5R1 HNRNPH3 TRAK2 ANXA11 CCIN CTH KLF3 GLCE PRIM2 TTC13 SWSAP1 PAPPA2 LIMK2 COG7 GARRE1 CFLAR PHF3 BCL2L13 SMAD7 PLXNC1 SP1 G3BP2 ITGB1 NCOA3 MAU2 PAFAH1B2 GNS CTDSP2 MACC1 SPATS2L ZNF254 MYO18A KLF7 LMO4 GAS2 UPF3A PALMD EEF2K RAB10 C14orf93 ZNF24 NAALADL2 DYNC1H1 ARID3B BIRC2 TCIM KTN1 ARHGEF12 PGM3 ATAD2 RAB43 HDDC2 IRF2 DHRS12 CAMK2D SEMA6A UBC DIP2B ARL3 PSMA1 ZNF217 USP47 LRRC1 KCTD3 RARA PGAP4 GNPDA1 GAK TMIGD1 RAB28 LYST ADAMTS6 TERF1 AGBL3 PER3 UBN2 TMEM163 PRKD2 HNRNPA3 GAREM1 MED15 WASF2 MNT SIK3 FNDC3A INSIG2 PIM1 CDC42SE2 RBM39 GNAQ XPR1 NFKBIZ SGK3 ST3GAL5 PITPNC1 KAT2B STMN1 SLC8A3 XRCC1 PKP2 KLF9 COMMD9 ZNF648 EPB41L3 DEPP1 CXXC5 SESN1 CD9 TRAF3IP3 SYT11 PLEKHG3 MAN1A1 ABHD10 DLG5 LPP CADM1 ZNF704 GPR137C USP2 ZHX3 PLCB1 GABARAPL2 EIF4G3 IRF2BPL CMTM7 FNBP1L KCTD20 THADA SH3PXD2A POLR3GL MAN1C1 PGPEP1L TOLLIP CNIH3 PAX6 PER2 CCDC12 MSL2 ARID4B KRAS PLCXD3 TMEM200A ARRDC4 ADAR MEIS2 ARHGAP18 CORO1C POMP NR3C2 RBCK1 LDLR SIGLEC15 STX3 CHD4 DEPTOR ADAT2 NF2 TNS1 AGTPBP1 SDE2 FOXP2 GNG2 MARCHF4 METTL15 PRKAR1A ECE1 SGK1 TNFSF10 FFAR2 TGFBR2 RPS9 AKIP1 TCERG1 MPV17 NT5C2 IRF2BP2 RAPGEF6 RREB1 CORO6 HNF1B PLXNA2 TSPYL5 NBR1 CHCHD5 MAPRE2 WNK1 HEXB VPS37C MAMDC2 TPP2 MYO3A TP53BP2 NPAS3 CPSF6 KCTD21 TNFRSF1A WWP2 JADE1 SMAP2 PAQR8 RIMBP2 SPOPL PEX1 ZFP36L2 ANXA5 CUL4A USP25 ELF3 ANKDD1B ANKRD28 SLC23A2 RGS9 TRAK1 LSM14A ABCG1 MAF DAGLA DPYSL2 CBFA2T2 MAP4K5 KIF1B SH3GLB1 ETS1 CKAP4 GALNT2 CLEC2L SLC9C1 TENT5B LOXL4 TRIB1 CHMP1B SIDT1 PPM1K CCDC149 MYCBP2 MAP4 FAM222B C7orf25 EFEMP1 MCU AFF1 COBL RGS2 ALPK3 ARID1B CREB3L2 CACNB2 TM4SF1 SUSD6 KLHL42 UBE2L6 PDLIM5 CGN UBE3C DNAJC5 TRIM37 BCL10 XBP1 RASA2 PRSS23 PSMD1 CHMP4B NFIA LRRFIP1 TRAF3IP2 CCSER1 MBP PMFBP1 NR4A2 SIPA1L3 LRCH1 NFU1 PPIF NAA25 STARD4 ZBTB10 PRMT2IP NDUFB4 VAPA HACD3 HECTD1 ICA1 RBM47 CD5 SYNPO RERE RBMXL1 CADPS ATP9A FAM185A CLDN12 ESRRG FGF9 YTHDF3 AP2A2 SPACA6 AMACR RFX3 LIAT1 STK24 SOWAHC RAP1A EDEM3 NAV1 KRCC1 PPL PLB1 TACC2 KDM7A JAK1 GRIA2 TM9SF2 INSR LRIG1 MYH9 CHIC2 PSMB7 MED13 EDIL3 PERP BMP2 UIMC1 HDAC9 LPXN LIMS1 INPP4B FAM50B PCDHAC2 CDK6 SIAH1 MYO5C TEAD1 SCLY CLDN4

Column: 41598_2019_44076_MOESM7_ESM.xlsx-Sheet1-Unnamed_22
Caption: We used FANTOM5 data to further classify the islet open chromatin peaks and found 6,4**7**  Table S7
Genes (1149): DAAM1 DUSP10 LDLR NDUFB4 MAP4K4 SESN1 ADGRG1 ETAA1 RAB43 PAFAH1B2 NCALD KCNMA1 MSI2 PDXDC1 BIRC3 RETREG1 CFAP20 PCGF5 TLR3 DEPP1 CGN PLEKHA6 SIK3 FOXP1 MKLN1 TRIM2 RASA2 ENSA G3BP2 MXI1 EFEMP1 DUSP16 PPM1D TUT7 MAP4K5 ARID5B CLEC2L CERKL SYNE2 MACF1 PPL HACD3 RCBTB2 CDCP1 GRAMD2B SCARB2 LMBRD2 PMVK MAPKAPK2 RIPK4 TJP2 HECTD1 CMTM8 HOOK2 FAM241A PACS1 STMN1 RPAP3 CCSER1 CISH RNF149 CDC14A STX1A CCM2 C2CD4A RFX3 COG7 NAV1 GPR84 GBP2 LPP COG5 AFF1 JAK1 B3GNT5 ZNF250 KCNK16 CDC73 TNFRSF11A PFDN1 CD7 DEPTOR GRB10 MICAL3 TNIK IL6R ATP1A1 IQGAP1 ZBTB10 H1-1 MAPK1IP1L ANKRD13B CASD1 MAN1A1 GPCPD1 RUBCN USP25 SMPD3 ZNF598 SLC35B1 KIAA1217 LMNA MCU BCKDHA NAA25 KTN1 PACS2 CTNNBIP1 WASF2 IFT74 RB1CC1 RAD51B AHNAK ASB4 GPR142 SCOC CHIC2 RBM39 ARHGEF3 SNORC NEMF LIMS1 SGK1 SH3GL1 ZNF22 JADE2 CDC42SE2 PHC1 COL22A1 PTMS ASAP1 DAPK1 ANXA6 ANG PEG10 TSPAN2 AKIP1 CCIN TMEM181 SLC22A15 XRCC1 GSG1 TEX44 UNC5CL RFX2 ATG3 ME1 ENOX1 DUSP4 CDC42EP4 RAB11A RIMBP2 PPIF USF3 OSER1 REEP3 PUM1 ANXA5 ZNF254 CHDH TEF ZNF217 CORO6 XPO1 ZCCHC2 RBCK1 MAP3K14 DENND4C EPAS1 SNX9 ADAM9 TNS3 ZBTB4 CSGALNACT2 C11orf91 NUFIP1 TGFBR2 FFAR2 KCNA6 MPV17 CHMP4B COBL RAB11FIP1 PKP2 UBE2V1 ELF1 RSRP1 VAT1 KRAS AP2S1 ABCA1 FLNB NSUN6 KAT2B SCAMP5 TRIB1 MEF2D SLC30A1 IWS1 LONRF2 LRRK2 TP53BP2 PPP1R15B B3GALT5 PAM PHF3 DOT1L PREX1 USP6NL SMAD9 SPATS2L KLF9 CD200 INTS3 PSAT1 CEBPD RGS1 FNBP1L SORBS1 PSD4 SYCE2 CLK4 NDUFB9 TBC1D14 SAMD5 NR4A2 DNAJC12 CUX1 MYCBP2 MLLT1 XBP1 CFDP1 HSPA13 SSTR2 ELF2 ARID1A ID4 PALMD SYF2 ATP6V1B2 LRCH1 GEM TMEM109 PLEKHB2 TFEB RARA LYST SRSF9 DPYSL2 TMED7-TICAM2 SERPIND1 MRPL58 ACTN1 STAT5B SPACA6 PLCL2 PDE4B SIAH1 SHB AGO3 CCNT2 THADA ALDH1A1 CACNB2 NR4A1 SESTD1 SLCO3A1 FNDC3A TCERG1 VPS37C AGBL3 INSIG2 CPSF6 PRKACA CELF1 SCARB1 AP2A2 ERGIC1 MAP4K3 KLF6 LOC728392 CYTH1 BCKDHB ARID4B PROX1 BCL3 BCL11A DHRS12 UBE2J1 ZFYVE28 ST3GAL6 STK24 CHMP1B PALM2AKAP2 NCOA7 SPATS2 NUDT4B SMARCA2 CDHR2 CDK5R1 DUSP1 CAMK2N1 PTPRK TRAK1 ALCAM ATP6V1A FBLN5 GNPDA1 TNFRSF1A AASDH PML MYO5C ASF1A PAWR TMOD1 LRIG1 PHLDB2 ITPR2 CACNA2D2 TMEM242 EHF ARHGAP18 JADE1 LEPROTL1 TPD52 HLCS METTL15 GMPR CAPN2 TBC1D2B RBX1 PSME1 PGM3 PLEKHF2 PSMB7 RAP1A RORA TUBA1A ARL3 EEA1 ZNF25 FGGY ZFHX3 SLC23A2 TRIM33 MCFD2 KIAA0930 RAB10 STK40 BACH2 BDH1 DIP2B FERMT2 UBC RBMXL1 RERE SHQ1 SLC15A4 SIL1 GRAMD4 STOM PCSK1 WEE1 STARD4 LPIN1 C14orf132 PDE4D UIMC1 FGF9 GTF2B BORCS5 RFC1 TRIO SMAD7 SESN2 RNF213 TMEM217 SWSAP1 ANKRD10 GMCL1 KRCC1 NSMCE2 FAM107B ART4 AGTPBP1 RIPOR2 DAD1 SIDT1 ETV3 RPS6KA5 TGFBR3 LRRC8D CTCF WNK1 TAF1B BMPR1A CUL4A USP47 ARNT2 CBLB PLCB1 SMPDL3A FAM47E BMP2 RTN4 FOXN2 ZNF568 TNRC6B SLC9C1 SCLY TNK2 RUVBL1 TMIGD1 INSM1 GNS NPAS1 WDFY1 CTDSP2 HERC3 C4orf46 NR1D1 TNS1 ANXA1 WDR89 SEMA5A GNG12 TTC39B HES1 CLDN4 PLA2G4C KCTD20 MYT1 NIPSNAP3A UBN2 PLEKHG3 TXNRD1 INSR SIGLEC15 PMFBP1 MAPRE3 KIF5C STX3 HNF1B CRIM1 KLHL5 PAQR8 CLTC RASSF4 TSPYL5 FAM50B PAX6 KLF3 NAALADL2 CORO1C TRIM8 KSR1 BCL2L13 PER3 LRRC1 NAF1 DIDO1 SMCO4 LMO4 STAU1 SLC28A3 PXN ZNRF1 MTSS1 CNOT9 CTH PERP PIAS1 SPATA1 ADD3 PIGV ST3GAL2 CXXC5 PRKAR1A NCOR2 SNN SH3PXD2A PRDM14 RAB35 GDF11 CWC22 KIF13B NPAS3 ARL6IP5 ZNF395 ELOVL6 LETM2 GGA2 COMMD9 TACC2 MMD SLC4A8 RAPGEF1 FOXO1 TM9SF2 CD5 ANXA4 ARHGAP24 MEIS2 ATP5MC2 VAMP4 SP1 PPIB SLC12A8 NCK2 C14orf93 GFOD1 RGL1 CYB5R4 DCBLD1 ERRFI1 C2CD4B VOPP1 SCAF4 MSL2 WWC1 SLC8A3 PLEKHA5 ZNF367 ANXA11 KIF1B SPOPL TM4SF1 ZNF648 POMP ZNF76 CLCN4 DYNLL2 SLC9D1 GAK FNIP2 NIBAN2 JUNB CSRNP1 GSDME ELL CLASP2 MIS18BP1 RUSC2 PITPNB QPCT ASB7 EPB41L1 COL14A1 UNG SH3KBP1 ANGEL1 PCDHAC2 AP3B1 LURAP1L MTCL2 KIAA1614 FAM222B LIAT1 DAGLA MIDEAS NUAK2 JAML PSMA3 TRDMT1 VDAC1 CLDN12 PDK4 ENOSF1 MYH9 MAPK1 KIAA0040 NDUFV2 ASB1 ECT2 ABCG1 TEAD1 EFNA5 MTBP RBM47 SLC2A2 PGPEP1L HNRNPH3 SCG2 NFU1 PLXNA2 KANK1 ADAMTSL1 PRKCI PIWIL4 DLG2 NFKBIZ JARID2 LSM14A FBXW4 AMACR KCNK3 MED13 YPEL2 MYO1D GRIA2 GLCE METTL9 ADAR USP2 SDE2 CNST TRIM44 POLR3GL CAMK2D PRMT2IP SQOR CDIP1 BIRC2 ATP8B2 ZC4H2 DCN ZNF697 PEX1 ADAMTS6 GPRIN3 MSMO1 NPC1 ZNF831 FILIP1L TOM1L2 TOX ZNF704 SYNJ2 ACP6 DLG5 HEY2 TNFSF10 GATAD2A MBP PICALM ZMYND8 KDM6A DYNC1H1 BICDL1 ZNF44 NBR1 FBXL5 SYT7 RPS12 GPR137C IL1R1 ZBTB38 TPP2 KLHL42 ABLIM1 SEC22B RNF11 CBFA2T2 FAM193B FAM161A C5orf47 HIVEP3 MYO18A PTPN3 FOS LYRM1 TM4SF20 MED15 HEXB ATP9B LRRC74A KCTD3 RGS9 PSMA1 DCP1A SMAP2 HDDC2 SLC22A4 PRSS48 SERPINB1 C9orf152 BCL2L14 ST3GAL5 RGS2 GCLC MEX3C HIF3A NUFIP2 AKAP13 DTNA ATP2B4 CCDC6 MAU2 TMEM219 H2AC6 NCOA1 MCF2L2 NEDD4L RAPGEF6 CHN1 CLDN1 TSC22D3 SOWAHC LRRFIP1 PTPN2 PIK3C2A CTBS GAREM1 GPR19 CHD3 KAT6A ANKDD1B TOLLIP EIF2AK3 ABHD2 BCL9L TINF2 NCOA3 EDARADD TBC1D1 NRG1 PPM1K SRRM1 MAML3 DST SGMS1 NF2 OTULINL RAB11FIP5 ID3 ST14 CCDC149 HINT3 NFAT5 SSBP2 SGK3 HNRNPA1L2 XPR1 ESRRG POLA2 ZHX3 PLXNC1 CLINT1 SPAG6 DDIT4 ATXN1 TAGLN2 SYNPO GLS NRCAM HTR1F AACS LIMK2 UBE2L6 PLAGL1 PPP6R3 KDM7A MAT2A SUSD6 TAPT1 SEMA6A UBE3C TCIM TMEM200A BCAR1 PPP1R37 IARS1 MAF VEGFA CNIH3 LRRFIP2 CHGB HIPK2 RNLS NFIA FOXN3 CADM1 MED14 TRAF3IP2 DNAJC5 EZR RPS23 DNAJC6 RALGDS TMEM87B PLXDC2 E2F5 CDC26 RPS27A PTGR3 MBNL2 UBE2D3 NHSL1 SRSF5 FZD3 AZIN1 MAOA HIVEP2 PLB1 TRIM37 CDC42EP3 CHD7 AMN1 ZNF157 ARHGAP35 MGA TMEM163 CCDC97 CLMN CNKSR3 ATN1 CLIP1 SPATA2 SLC4A10 SGSM1 TTC13 MYO10 ITGB1 TENT5B DPM1 RAI1 L3HYPDH IPMK BLTP3A TMEM245 SORBS2 F11R ZNF608 TACC1 IGF2R SCG3 ORC2 CDON PHTF2 PSMD1 TRNP1 MAP1LC3A GABARAPL2 MAMDC2 PRIM2 ACTN4 LAPTM4A B4GALNT3 EEF2K CPA1 CRACDL FBXO32 FXYD2 CUEDC1 PTRH2 TEX2 MTSS2 PTPRJ TXNDC17 RANBP3 MAN1C1 CAMKK1 MYO3A SIPA1L3 AHDC1 RNF7 DUSP5 ILRUN TBCEL NEK7 GARRE1 FEM1B LIMCH1 PARM1 CYSTM1 RBFOX2 MPP1 NAV2 SSH2 ZMIZ1 KIAA0232 CHCHD5 GALNT2 BFSP1 SDCCAG8 ADAT2 C7orf25 TNFSF13B SPRED2 SERTAD2 QSOX2 KCNK17 CRTC3 ATP9A ZC2HC1A RAP2A PRKD2 PPP1R14C PDLIM5 CFAP45 SPINT1 ABHD10 CD9 GLIS3 PIM1 TM4SF18 NR3C2 EML4 H4C2 RPS9 MARVELD2 MAGI1 ZNF253 FKBP5 MAP4 RREB1 MTMR2 PTGFRN DACH1 GNAQ HSP90AB1 PSAP RICTOR BCL10 XPO7 CCDC12 PLEKHG6 GALNT3 MINK1 FAM9C IRS2 ANKRD28 ARID3B ZNF24 SREBF1 BLTP1 KCTD21 IRS1 BMF BTG2 PEBP1 HNRNPA3 CACNG4 WFS1 BCL6 COP1 ERLN DCAF5 CREB3L2 CA5A PSME4 VEZF1 IRF2BP2 ZNF609 PLCXD3 NOCT FBXO42 ARHGAP29 OPTN PIK3AP1 MOB1B SMURF1 TDP2 LOXL4 ZNF462 RYBP PARD3 WWP2 SPG11 ATAD2 CSF1 NFIC UBR3 TCP11L2 FYTTD1 ST18 ICA1 RAD54L2 NRIP1 NUB1 MAPRE2 IRF2BP1 ZBTB20 ARHGAP12 EIF4G3 PLEKHM2 IMPA2 ZNF429 OGDH WDFY2 LYSMD2 C1GALT1 FAT1 TRAF3IP3 CFLAR FOXP2 YES1 NRP1 GHSR PI4KB NECAB2 PDLIM1 MARCKS KIF13A TTI1 PRSS23 MTMR1 CMTM7 HGD IRF2 DUSP26 EXOC2 RHEB SLC38A11 PPID CPEB3 ELF3 SORL1 FAM167A ATP2A3 INPP5F ELAPOR1 COX4I2 CADPS SH3GLB1 ARID1B TPM3 GNG2 GNA12 VAPA PNOC DOCK10 PER2 GTF2A1 PPP5C CHD4 CLCN3 ITGB5 TMEM131 ETS1 APOLD1 EPB41L3 IRAK2 AGO2 BAG3 SBK3 PPFIBP1 LPXN HDAC9 RAB28 VPS26C WASL TMCC3 MAST4 ALPK3 YTHDF3 MNT STARD13 USP14 FAM185A FYCO1 AGFG2 ECE1 RPS6KA3 MBNL3 SLC16A12 B2M TXNIP MGST2 WSB2 EXT1 ZCCHC14 EDEM3 MTG2 KLF7 RFFL PAPPA2 REV1 ARHGEF12 TRIM69 ERN1 LDB1 FNDC3B CHD9 GORASP2 DTNBP1 MXRA7 CDK6 TTC33 CKAP4 INPP4B SYT11 TRAK2 GNA13 CCDC198 PGAP4 NFIL3 ADAMTS1 ARSB EHD1 KCNK1 FAM20B EDIL3 PBX3 ETV6 CCDC85C CNIH1 FAM53B MCPH1 FGD4 CFAP69 TRMT1L DUSP6 SCAP CACNA1D ZC3H4 ULK4 PPP2R5C B3GNT2 USP42 ATF7IP RNF34 PITPNC1 USP32 ATG7 IRF2BPL GAS2 EIF2D FHIP2A UPF3A PIM2 SLC4A7 FAM117A RAP1B OTUD7B ARRDC4 VPS26A MACC1 NT5C2 TERF1 CREB1 MED9 CTNND1 PEX26 APPL2 LARGE1 MYOF ABL2 MLXIP RFX1 ZBTB16 SPTBN1 STN1 ZSWIM6 SIM1 MAFB ZFP36L2 RAC1 ENO1

Column: 41598_2019_44076_MOESM8_ESM.xlsx-C5_sites-Unnamed_22
Caption: at islet ATAC-seq open chromatin regions in non-diabetic donors (Fig. 4a and Supplemental Table **8**)  Table S8
Genes (137): MREG CMSS1 PSKH2 SLCO1A2 SIM2 RSBN1L SFMBT2 PELI2 CYP7B1 GABRA2 REDIC1 ACVR2A LACC1 CDH9 ADORA2B IQUB PCDH20 CTNNB1 ETAA1 RNF145 NR3C2 KCNC2 TMX3 NKAIN3 GABRB1 ABCE1 PLN ANO3 WDSUB1 UBXN4 NGDN DNAJC10 NEK10 LRIG1 CLDN10 GPBP1 COL9A1 KCTD12 STOML3 CFAP251 SOX2 MAT2A ABCB5 SUPT20H IPO8 AGPAT4 SYT4 GJC1 ZNF717 SLC38A1 TMEM64 RERGL STIM2 ADCY8 MBL2 RWDD3 CDH7 PDCD6IP TRAF3IP2 GJA10 SLC39A10 FAM13A LRP1B TNFSF10 FTCDNL1 XKR9 MIPOL1 TAS2R40 PKIA STPG2 KCNH8 GRHPR DDX50 SEMA3A CDH12 EPHA1 ETNPPL CLEC14A API5 CRYBG1 CDH18 OSMR NUDCD1 ANK3 ARG1 ABHD12 ACTRT1 MAGI3 NIPBL NRP2 SINHCAF TRNT1 SHISA2 NEUROD6 OCIAD2 CADPS2 CTSC ATP8A1 ASPH TAFA2 CACNA2D1 NR5A2 OR13D1 APOLD1 POU2AF2 IL15 MATCAP2 CTXN3 SPCS3 GJA1 ZNF277 AP3B1 HUS1 ZNF704 NCKAP5 RBMS3 SLC22A3 PEX2 NFX1 BMPR1B GRM3 SLC16A7 CRYBG3 NELL2 CCNY UGT8 ADGRV1 SLCO5A1 OXR1 OR2A7 CNTN1 ANXA2 DSE GRID2 ABCC4 EFHB KIAA0825

Column: 41598_2019_44076_MOESM8_ESM.xlsx-C5_sites-Unnamed_23
Caption: at islet ATAC-seq open chromatin regions in non-diabetic donors (Fig. 4a and Supplemental Table **8**)  Table S8
Genes (148): WDSUB1 PEX2 GALNT5 IL15 NALF1 SPCS3 CMSS1 BAGE4 FAM13A NFX1 CNTN1 ETAA1 ABHD12 ATXN7L3B SEMA3A API5 NIPBL ANO3 OR13D1 CDH12 NR3C2 MATCAP2 CYP7B1 NCKAP5 AGPAT4 LRIG1 REDIC1 CFAP251 ADORA2B COL9A1 PLN CLEC14A MBL2 ACTRT1 SUPT20H RSBN1L MAGI3 LRP1B PELI2 ACTL7B ABCB5 ANKRD62 PSKH2 DNAJC10 SLC38A1 EPHA1 OCIAD2 NEK10 SFMBT2 IQUB EFHB RSPO3 GRID2 NEUROD6 XKR9 HUS1 SLCO1A2 RNF145 AP3S1 TNFSF10 TMX3 ABCE1 TAS2R40 RWDD3 KCNH8 TRAF3IP2 GJA10 NELL2 TAFA2 SINHCAF SHISA2 OXR1 ETNPPL CDH7 GABRB1 SLC39A10 CADPS2 LACC1 NKAIN3 ACVR2A UGT8 DDX50 UBE2E2 CTSC SIM2 PCDH20 GPBP1 AP3B1 ARMH4 PDCD6IP ANXA2 ZNF277 FTCDNL1 CRYBG3 PABPC3 SLC22A3 GRHPR RERGL KCTD12 CTNNB1 NRP2 CDH18 SYT4 STOML3 POU2AF2 ADCY8 MAT2A GRM3 ASPH GJC1 UBXN4 CTXN3 GABRA2 ANK3 CACNA2D1 IPO8 GJA1 NGDN ARG1 TMEM64 STIM2 NUDCD1 OR2A7 NR5A2 STPG2 APOLD1 ZNF704 KIAA0825 ATP8A1 BMPR1B CDH9 PKIA SLCO5A1 CCNY HTR1A RBMS3 KCNC2 DSE SOX2 MREG TRNT1 ABCC4 SLC16A7 OSMR MIPOL1 ZNF717 ADGRV1 CLDN10

Column: 41598_2019_44076_MOESM8_ESM.xlsx-C5_sites-Unnamed_30; 41598_2019_44076_MOESM8_ESM.xlsx-C5_sites-Unnamed_31
Caption: at islet ATAC-seq open chromatin regions in non-diabetic donors (Fig. 4a and Supplemental Table **8**)  Table S8
Genes (59): RSBN1L TMEM64 RNF145 ADGRV1 CLEC14A ANKRD62 ATP8A2 INPP4B RSPO3 CDH18 CORIN P3H2 CCNY COL8A1 OXR1 DNAJC10 RBMS3 CCDC122 CADPS2 PRKN SGMS1 SLCO1B1 PLN AP3B1 PRKG1 CTSC GHSR GABRB1 NIPBL ACVR2A DENND5B OR13D1 FSTL5 ZNF277 PARD3B MREG GPBP1 NUDCD1 LRP1B SEMA3A HLCS SLC2A13 CFAP251 BAZ2B KIAA0825 CNTN1 GRID2 NELL2 ULK4 GABRA2 MIPOL1 CSMD3 PELI2 ABCC4 MATCAP2 DCC FAM13A ATP8A1 SLC22A3

Column: 41598_2019_44076_MOESM14_ESM.xlsx-Sheet1-Unnamed_14
Caption: and GABRA2, were selected for functional follow-up experiments based on these criteria (Supplemental Tables **14**)  Table S14
Genes (81): NIPAL4 APPL2 ENPP2 PCDH17 RGL1 DPYSL2 CIROZ CYP7B1 PPP1R3E TENT5C ARL6IP6 SMAD3 GAL CTNND2 SNRPN SLC9A8 ARHGEF3 GALNT8 CDK5R1 SH3BP4 PPM1H CPEB3 SLC16A7 PLA1A SLC46A3 CACNA2D2 BEST3 LCORL PDZD2 ELAPOR2 NR3C2 CD44 FGGY ANO5 PKIB MGST1 CDH6 THBS2 PLCB4 MAPRE3 RASSF3 PLXNC1 RNF180 NALCN CLIP4 ARFGEF2 ELAVL4 AMBRA1 FST RHOF DGCR2 RSPH1 ATP6V1H SLC2A13 CD9 HADH ROBO1 PTMA CISH TSKU PTPN3 SH3PXD2B BMP5 GLCCI1 MCF2L2 ZNF608 GALNT2 SLC16A12 KLHL32 RAP1GAP2 ABLIM1 PARM1 MLPH SOCS1 GABRA2 ENTPD4 SOX6 HACE1 AQP4 DIO2 JAG2

Column: 41598_2019_44076_MOESM14_ESM.xlsx-Sheet1-Unnamed_15; 41598_2019_44076_MOESM14_ESM.xlsx-Sheet1-Unnamed_25
Caption: and GABRA2, were selected for functional follow-up experiments based on these criteria (Supplemental Tables **14**)  Table S14
Genes (89): PPP1R3E JAG2 THBS2 RAP1GAP2 AKAP6 CACNA2D2 ROBO1 SH3BP4 CLIP4 GAL AQP4 PKIB MCF2L2 FST STX11 BEST3 DPYSL2 OTULINL INHBA BMP5 SLC16A12 ARHGEF3 KCNA6 ANO5 LCORL MAPRE3 RASSF3 SOCS1 ATP6V1H PTPN3 GALNT2 SMAD3 CNNM3 PCDH17 ST6GALNAC5 CD9 CTNND2 SLC9A8 HACE1 TSKU DIO2 CDK5R1 KLHL32 PDZD2 SOX6 TMEM135 CIROZ SNRPN ZNF608 AMBRA1 NALCN CPEB3 MLPH PTMA HADH ELAVL4 ARL6IP6 CYP7B1 FGGY NIPAL4 CD44 SLC16A7 ELAPOR2 CISH MGST1 SLC2A13 PLA1A ABLIM1 RSPH1 CDH6 ENTPD4 RNF180 MIA2 APPL2 ENPP2 RGL1 DGCR2 PLXNC1 PARM1 RHOF GABRA2 SLC46A3 PPM1H SH3PXD2B PLCB4 GLCCI1 TENT5C ARFGEF2 NR3C2

Column: 41598_2019_44076_MOESM14_ESM.xlsx-Sheet1-Unnamed_23; 41598_2019_44076_MOESM14_ESM.xlsx-Sheet1-Unnamed_24
Caption: and GABRA2, were selected for functional follow-up experiments based on these criteria (Supplemental Tables **14**)  Table S14
Genes (39): CLEC16A ATP6V1H ENTPD4 CPEB3 SLC2A13 NALCN CTNND2 TRIO SLC1A2 PPP6R3 RGL1 SH3PXD2B KLHL32 UMAD1 ARFGEF2 FST ROBO1 PLXNC1 SLC9A8 PLCB4 GALNT8 CHST9 ENPP2 ST6GALNAC3 CACNA2D2 AMBRA1 ABLIM1 PARM1 ZNF608 CD9 NR3C2 SOX6 CIROZ SMAD3 PKIB ALK PTPN3 PDZD2 AKAP6
